Source: Rummagene, which extracts columns of genes from supplementary tables. Genes are given as human symbols even where the study used another organism, and not in the table's order.

Genes (22): TMPO, LEMD2, BGLAP, SUN1, NANOG, BANF1, KLF4, SOX2, LBR, SOX17, COL1A1, MYC, ACTB, LEMD3, SYNE1, GAPDH, IBSP, LMNA, SYNE2, LMNB1, AFP, RUNX2
Column: pnas.2320138122.sapp.pdf-0-Gene_symbol

Paper: PMC12012476
